Paper: PMC8477458
Source: Rummagene, which extracts columns of genes from supplementary tables. Genes are given as human symbols even where the study used another organism, and not in the table's order.

Column: 12864_2021_Article_7657.nxml--Gene_name
Caption: mapped to unique UniProt IDs, which were submitted to STRING Viruses database (Table 1) [**7**]  Top 10 hub genes with node degree of 14 and above for Dengue virus type (DV) 2 (strain Jamaica/1409/1983)-human protein-protein interaction networkPTBP1TPM2TPM4TPM1HNRNPKHNRNPA1HNRNPA2B1ACTC1TPM3NOP2
Genes (20): AUTS2, FN1, SUMO1, IQGAP2, DAPK1, PPP2CA, SRPK1, UBC, EPS15, APP, PIK3R1, TRIM28, KDM1A, DLG2, CELF2, RBFOX1, PRKG1, CAND1, XPO1, EGFR

Column: 12864_2021_Article_7657.nxml--Gene_Name
Genes (10): TPM4, HNRNPA1, NOP2, HNRNPK, TPM3, ACTC1, PTBP1, TPM1, HNRNPA2B1, TPM2
